Paper: PMC9707837
Gene lists read by software from the paper's tables and supplementary files (Rummagene). Names were converted to human gene symbols, whatever the organism studied; row order is not kept.

Column: JAH3-11-e025408-s002.xlsx-StatinStudyHUVEC_significant_DE-Unnamed_7
Caption: pathways were TNF‐α effects on cytokine activity, cell motility, and apoptosis (adjusted P=3.1×10−27) (Table **S4**)  Table S4  Click here for additional data file
Genes (577): ABCA2, ABCA5, ABCA6, ABI3, ABI3BP, ABLIM1, ACSL1, ADAM15, ADAMTS1, ADAMTS18, ADAMTSL1, ADAR, ADARB1, ADD3, ADGRA2, ADGRG1, ADGRG6, AKAP12, AKR1C3, ALDH1A1, ALDH1A2, ALDH1A3, ALDH3A2, ANGPTL4, ANKLE2, ANKRD1, ANKRD28, ANO9, APBB2, APOL1, APOL2, APOL3, APOL6, ARHGAP22, ARHGEF3, ARHGEF40, ARID5A, ARL5A, ARL6IP1, ASAP3, ASNS, ASPM, ASS1, ATAD3B, ATF5, ATIC, ATOH8, ATP13A3, ATP1B1, ATP2B1, ATP6V1B2, B2M, B3GNT5, BACH1, BASP1, BID, BIRC2, BIRC3, BIRC5, BLCAP, BMAL2, BMP2, BMP4, BNC1, BNIP3L, BPGM, BST1, BST2, BTG1, BTG2, BTN2A2, C1QTNF5, C1QTNF6, C1orf115, CABLES1, CALCOCO1, CALCRL, CARD10, CARHSP1, CAT, CAV1, CAVIN2, CAVIN3, CCDC69, CCDC85A, CCDC86, CCL2, CCL20, CCNB1, CD34, CD44, CD47, CD93, CDC20, CDC25B, CDH2, CDK6, CENPF, CEP55, CFH, CGNL1, CHST3, CISD1, CIT, CLEC14A, CLU, CMIP, CMPK2, CNDP2, CNTNAP1, CNTNAP3B, COL27A1, COL8A1, COLEC12, COTL1, CPE, CPPED1, CROT, CRYBG1, CSF1, CTHRC1, CTNNAL1, CTPS1, CTSS, CX3CL1, CXCL1, CXCL10, CXCL11, CXCL6, CXCL8, CYLD, CYP1B1, DBI, DCBLD2, DDIT4, DDX21, DDX60, DDX60L, DENND11, DEPP1, DESI1, DHX58, DIPK1B, DIPK2A, DIXDC1, DKK1, DLGAP5, DNAJB4, DOCK10, DPYSL2, DPYSL3, DRAM1, DRAP1, DSEL, DTX3L, DUSP1, DUSP5, DYSF, E2F7, EFNA1, EFNB2, EGFL7, EGR1, EGR3, EIF2AK2, ELK3, ELL2, ELN, EMCN, EML1, EPAS1, EPHX1, EPSTI1, ERAP1, ERMP1, ESAM, ESM1, ETS1, F11R, F2RL1, FADS3, FAM124B, FAM89B, FAT4, FCHO2, FERMT3, FGD4, FGF2, FILIP1L, FNBP1, FOS, FOSB, FOSL1, FOXM1, FRMD4A, FRMD5, FRMD6, FRY, FST, FSTL3, FZD6, GADD45A, GALC, GALNT6, GATA2, GBP1, GFOD1, GFPT2, GIMAP4, GIMAP6, GIMAP8, GLIPR1, GLIPR2, GNG11, GRINA, GRK5, GTPBP2, HBEGF, HECW2, HEG1, HELZ2, HERC6, HES1, HLA-A, HLA-B, HLA-C, HMCN1, HMGA2, HMGN2, HSPA12B, HSPB8, HYAL2, ICAM1, ICOSLG, ID1, IER2, IFI27, IFI35, IFI44, IFI44L, IFI6, IFIH1, IFIT1, IFIT3, IFIT5, IFITM1, IFNGR2, IGFBP4, IKBKE, IL15, IL18BP, IL1R1, IL32, IL4I1, INSYN2B, IRAK2, IRF1, IRF7, ISG15, ITGA6, ITGAV, ITGB4, ITGB5, ITGB8, ITPK1, JAG1, KANK1, KCTD12, KDR, KIF13A, KIF20A, KIFC3, KLF2, KLF4, KRT18, LACTB, LAMB3, LAMC2, LAP3, LGALS9, LIMS2, LMO7, LPCAT2, LPCAT4, LPXN, LRP5, LRRFIP2, LSS, LTBP1, LY6E, LYPD6, MALL, MANSC1, MEDAG, MEF2A, MEST, MFNG, MFSD12, MGP, MIDN, MKNK2, MLKL, MMP10, MMRN1, MMRN2, MOB2, MRTO4, MSANTD3, MT2A, MTAP, MTSS1, MTUS1, MX1, MX2, MYD88, MYH10, MYH9, MYRIP, N4BP1, NABP1, NAV2, NAV3, NAXE, NCOA7, NDRG1, NDRG4, NEDD9, NEXN, NF2, NFE2L3, NFKB1, NFKB2, NFKBIA, NHERF2, NIBAN1, NID1, NID2, NINJ1, NIPAL3, NLGN1, NLRC5, NOCT, NOL6, NOS3, NOTCH2, NOVA2, NQO1, NR2F2, NR4A1, NRIP1, NRP1, NRP2, NYNRIN, OAS1, OAS2, OAS3, OCIAD2, OGFRL1, OPTN, OTUD4, P2RX4, P3H2, PALM, PALMD, PANX1, PAPPA, PARP10, PARP14, PARP9, PCDH1, PCDH10, PCDH7, PCMTD1, PDCD1LG2, PDCD4, PDE4B, PDE5A, PDGFB, PDGFC, PDGFD, PECAM1, PFKFB3, PHF19, PHLDA2, PIEZO2, PIK3C2B, PLA2G4C, PLAT, PLAU, PLCD3, PLK1, PLOD2, PLPP1, PLPP3, PLSCR1, PLVAP, PLXNA1, PLXNA4, PML, PNPT1, POLR3A, PPM1F, PPM1H, PPP2R1B, PRICKLE1, PROCR, PRXL2A, PSMB10, PSMB8, PSME1, PSME2, PTGR1, PTHLH, PTPRE, PTPRG, PTPRK, PTX3, PUM3, RAB32, RALA, RANGAP1, RAPGEF5, RCAN1, RELB, RELN, RESF1, RFLNA, RFTN1, RHBDF2, RIGI, RIPK2, RNASE1, RNF121, RNF19B, RNF213, ROBO1, RRP12, RSAD2, RSPO3, RUNX1, RUNX1T1, SACK1G, SAMD14, SAMD9, SAMD9L, SAMHD1, SCARA3, SCN8A, SDC4, SELE, SELENOM, SELP, SEMA3A, SEMA3C, SEMA3D, SEMA3F, SEMA6C, SERPINB2, SERPINB8, SERPINE1, SGPL1, SHANK3, SHE, SHFL, SHLD2, SIGIRR, SLC12A2, SLC12A6, SLC15A3, SLC25A32, SLC2A6, SLC39A6, SLC40A1, SLC41A3, SLC43A3, SLC7A2, SLIT2, SMAD3, SMAD6, SMAD7, SNAI1, SNRK, SNRPA1, SOCS3, SOD2, SOX13, SOX17, SOX18, SP110, SPHK1, SPNS2, SPOCD1, SPTAN1, SQLE, SQSTM1, SSH1, ST6GALNAC1, STAT5A, STC2, STK38L, SULF2, SUSD5, SYNE2, TAMALIN, TANC2, TANK, TAP1, TAP2, TAPBP, TDRD7, TEK, TFPI, TGFB2, TGM2, THBD, THRA, THSD4, TICAM1, TIFA, TLR4, TMEM217, TMTC1, TNFAIP2, TNFAIP3, TNFRSF10D, TNFRSF12A, TNFRSF9, TNFSF15, TNFSF18, TNFSF4, TNIP1, TNS2, TNS3, TOP2A, TOX, TP53INP1, TPM1, TPST1, TRAF1, TRAF3, TRIB1, TRIM14, TRIM16, TRIM21, TRIM22, TRIM37, TRIM56, TRIO, TSPAN5, TSPAN9, TTC27, TUBB2A, TYMP, UAP1, UAP1L1, UBD, UBE2L6, USP18, USP31, VCAM1, VEGFC, VRK2, VWF, WDFY1, WSB1, WWTR1, XAF1, YTHDC2, ZC3H12C, ZC3H7B, ZFP36, ZFP36L1, ZFP36L2, ZFTA, ZMYND8, ZNF521, ZNF697

Column: JAH3-11-e025408-s001.xlsx-StatinStudyHUVEC_significant_DE-Unnamed_7
Caption: upregulated and 88 downregulated genes (adjusted P<0.0001, and an absolute fold change >2) (Table **S5**)  Table S5  Click here for additional data file
Genes (363): ABCA3, ABI3BP, ABR, ACKR3, ACSL1, ADAR, ADD3, ADGRG1, ADGRG6, AGRN, ALDH1A1, ALDH1A3, ANGPTL4, ANO9, APOL1, APOL2, APOL3, APOL6, ARHGAP11A, ARHGAP22, ARHGEF40, ARID5A, ARL6IP1, ARRB1, ASPM, ATF5, AURKA, B2M, B4GALT1, BCAT1, BCL6B, BHLHE40, BIRC3, BIRC5, BMP2, BMP4, BST1, BST2, BTN2A2, BUB1, BUB1B, CABLES1, CALCRL, CCL2, CCL20, CCNA2, CCNB1, CD274, CD44, CD47, CDC20, CDC42EP2, CDCA8, CDK1, CENPE, CENPF, CEP55, CFLAR, CISD1, CIT, CITED2, CKAP2, CLIP2, CMPK2, CNKSR3, CNOT12, CNTNAP1, COL27A1, COL3A1, COL8A1, COLGALT1, CPA4, CPPED1, CRYBG1, CSF1, CSRNP1, CTHRC1, CTSS, CX3CL1, CXCL1, CXCL10, CXCL11, CXCL6, CXCL8, CYLD, DCBLD2, DDX60, DDX60L, DEPDC1, DHFR, DIPK2A, DLGAP5, DNAJB4, DNPEP, DOCK10, DRAM1, DTX3L, ECE1, EFNA1, EFNB2, EIF2AK2, ELN, EMCN, EPAS1, EPSTI1, ERAP1, ERCC6, ESM1, ETS1, F2RL1, FABP5, FAT4, FBLN5, FERMT3, FGF2, FLT1, FOXM1, FRMD6, FST, GALC, GBP1, GBP3, GBP4, GDF6, GPR137, GRINA, GSDMD, GTSE1, HAPLN3, HELZ2, HERC6, HLA-A, HLA-B, HLA-C, HLA-E, HMGN2, HTR1B, ICAM1, ICOSLG, ID1, IER3, IFI27, IFI35, IFI44, IFI6, IFIH1, IFIT3, IFIT5, IFITM1, IFITM3, IFNGR2, IGFBP4, IKBKE, IL18BP, IL32, IL33R, IL4I1, IL6, IQGAP3, IRAK2, IRF1, IRF7, IRF9, ISG15, ITGB4, JAG1, JUNB, KCTD12, KIF11, KIF20A, KIF20B, KIF23, KIF2C, KNL1, KRT18, KRT7, KRT80, LAMB3, LAMC2, LAP3, LGALS9, LIMD2, LMO7, LPCAT2, LPXN, LRIG3, LRRC17, LSS, LY6E, LYPD6, MAFF, MALL, MEST, MFSD12, MGARP, MGP, MKI67, MMP10, MMP16, MMRN1, MOV10, MT2A, MTSS1, MX1, MX2, MYD88, MYH10, MYRIP, N4BP1, NAV2, NCAPD2, NCAPG, NCOA7, NEDD9, NFKB1, NFKB2, NFKBIA, NFKBIE, NIBAN1, NID2, NINJ1, NLRC5, NOCT, NOS3, NR2F2, NRIP1, NUSAP1, OAS1, OAS2, OAS3, OCIAD2, OGFR, OPTN, PALMD, PANX1, PAPPA, PARP10, PARP12, PARP14, PARP9, PBK, PCDH7, PDCD1LG2, PDE5A, PDGFB, PECAM1, PHF19, PHLDA2, PLA2G4C, PLAU, PLK1, PLSCR1, PLXNA4, PML, PPM1H, PRAG1, PRC1, PRICKLE1, PRXL2A, PSME1, PSME2, PTGR1, PTGS2, PTPRK, PTX3, PXDN, RACGAP1, RALA, RELB, RELN, RGS4, RHBDF2, RIGI, RIPK2, RNF152, RNF19B, RNF213, ROBO1, RRM2, RSAD2, RUNX1T1, SAMD14, SAMD9, SAMD9L, SAMHD1, SBNO2, SDC4, SELE, SELENOM, SEMA3C, SEMA3F, SGPL1, SH3BP5, SHCBP1, SHFL, SLC12A7, SLC2A6, SLC40A1, SLC7A2, SMAD3, SMAD6, SMAD7, SOD2, SP110, SPAG5, SQOR, SQSTM1, ST6GAL1, STAT2, STAT5A, STAT6, STING1, STK38L, SYNGR2, TANK, TAP1, TAP2, TAPBP, TDRD7, THBD, THSD4, TICAM1, TIFA, TMEM217, TMEM65, TMTC1, TNFAIP2, TNFAIP3, TNFRSF10D, TNFRSF14, TNFRSF9, TNFSF10, TNFSF15, TNFSF18, TNIP1, TNS3, TOP2A, TPX2, TRAF1, TRIB1, TRIM14, TRIM16, TRIM21, TRIM22, TRIM47, TRIM56, TYMP, UBA7, UBD, UBE2C, UBE2L6, UBE2Z, USP18, USP31, VCAM1, VEGFC, WARS1, XAF1, ZC3H12C, ZC3H7B, ZFP36L1, ZNF704, ZNFX1

Column: JAH3-11-e025408-s003.xlsx-StatinStudyHUVEC_significant_DE-Table_S5_Comparison_of_transcripts_in_HUVEC_lysates_after_incubation_with_sera_from_patients_treated_with_or_without_atorvastatin
Caption: 246 upregulated and 338 downregulated DEGs (adjusted P<0.0001 and absolute fold change >2) (Table **S3**)  Table S3  Click here for additional data file
Genes (236): ABCA6, ABI3, ABLIM1, ACKR3, ACVRL1, ADAM15, ADAM19, ADAMTS18, ADCY4, AJUBA, AKR1C3, ALDH1A2, ALDH1A3, ALS2CL, ANKRD1, ANKRD33B, APOL1, ARHGEF3, ARL4A, ARRB1, ASNS, ASS1, ATOH8, ATP13A3, BASP1, BCL3, BCL6B, BHLHE40, BNC1, BTG1, BTG2, C1QTNF6, C1orf115, CALCOCO1, CALCRL, CALHM2, CAT, CAVIN2, CCDC69, CCDC85A, CCND1, CD34, CD44, CDC6, CDH2, CHML, CLSPN, CLU, CNTNAP3, COLEC12, CPA4, CPE, CROT, CSRNP1, CTPS1, CXCL8, CYP1B1, DCBLD2, DDIT4, DDX21, DEPP1, DIO2, DIPK1B, DKK1, DSEL, DUSP1, DUSP5, E2F7, EGR1, EGR3, EHBP1L1, ELL2, ELN, ESM1, F11R, FAM124B, FAM174B, FBLN5, FGD4, FGD5, FLOT2, FNBP1, FOS, FOSB, FRY, FST, FSTL3, GBP4, GDF6, GFOD1, GIMAP4, GIMAP6, GLIPR1, GMFB, GSN, HBEGF, HECW2, HEG1, HES1, HLA-E, HMGA2, HSPA12B, HYAL2, ID1, IER2, IGFBP4, IL1R1, IL33R, IL6, INSYN2B, ITGB4, JUNB, KCNJ2, KDR, KLF10, KLF2, KLF3, KLF4, KRT7, KRT80, LGALS9, LIMS2, LMO2, LOX, MARCHF4, MCCC1, MEST, MGP, MIDN, MKNK2, MMRN2, MOB2, MTSS1, MTUS1, MYL9, NAV2, NAV3, NDRG1, NDRG4, NEGR1, NEXN, NF2, NHERF2, NHSL3, NIPAL3, NOS3, NPAS2, NR4A1, NRP2, ODC1, P3H2, PDE4B, PDGFC, PECAM1, PHTF2, PIK3C2B, PIM3, PLAT, PLCD3, PLPP3, PLVAP, PODXL, PPP1R16B, PSAT1, PTGIS, PTGS2, PTHLH, PTPRE, PTX3, PUM3, PVR, PYROXD1, RAB3D, RAPGEF5, RESF1, RNASE1, RUNX1, SACS, SCARA3, SELP, SEMA3A, SEMA3D, SEMA3F, SEMA6C, SHANK3, SHC3, SHE, SIGIRR, SLC40A1, SLC6A6, SLC7A11, SLC7A2, SLIT2, SNAI1, SNAPC1, SOCS3, SOX13, SOX18, SOX7, SPDL1, SPHK1, SPNS2, SPOCD1, SPSB1, ST6GAL1, ST6GALNAC1, ST8SIA6, STC2, TAGLN, TCN2, TECPR1, TEK, TFPI, TGFB2, TGM2, THBD, TM4SF1, TMEM237, TNFRSF12A, TNFSF10, TNFSF4, TNS2, TPM1, TPST2, TUBB2A, TUBB3, TXNRD1, UAP1, UBA7, UHRF1, WSB1, ZFP36, ZFP36L2, ZNF175, ZNF521, ZNF704

Column: JAH3-11-e025408-s003.xlsx-StatinStudyHUVEC_significant_DE-Unnamed_7
Caption: 246 upregulated and 338 downregulated DEGs (adjusted P<0.0001 and absolute fold change >2) (Table **S3**)  Table S3  Click here for additional data file
Genes (237): ABCA6, ABI3, ABLIM1, ACKR3, ACVRL1, ADAM15, ADAM19, ADAMTS18, ADCY4, AJUBA, AKR1C3, ALDH1A2, ALDH1A3, ALS2CL, ANKRD1, ANKRD33B, APOL1, ARHGEF3, ARL4A, ARRB1, ASNS, ASS1, ATOH8, ATP13A3, BASP1, BCL3, BCL6B, BHLHE40, BNC1, BTG1, BTG2, C1QTNF6, C1orf115, CALCOCO1, CALCRL, CALHM2, CAT, CAVIN2, CCDC69, CCDC85A, CCND1, CD34, CD44, CDC6, CDH2, CHML, CLSPN, CLU, CNTNAP3, COLEC12, CPA4, CPE, CROT, CSRNP1, CTPS1, CXCL8, CYP1B1, DCBLD2, DDIT4, DDX21, DEPP1, DIO2, DIPK1B, DKK1, DSEL, DUSP1, DUSP5, E2F7, EGR1, EGR3, EHBP1L1, ELL2, ELN, ESM1, F11R, FAM124B, FAM174B, FBLN5, FGD4, FGD5, FLOT2, FNBP1, FOS, FOSB, FRY, FST, FSTL3, GBP4, GDF6, GFOD1, GIMAP4, GIMAP6, GLIPR1, GMFB, GSN, HBEGF, HECW2, HEG1, HES1, HLA-E, HMGA2, HSPA12B, HYAL2, ID1, IER2, IGFBP4, IL1R1, IL33R, IL6, INSYN2B, ITGB4, JUNB, KCNJ2, KDR, KLF10, KLF2, KLF3, KLF4, KRT7, KRT80, LGALS9, LIMS2, LMO2, LOX, MARCHF4, MCCC1, MEST, MGP, MIDN, MKNK2, MMRN2, MOB2, MTSS1, MTUS1, MYL9, NAV2, NAV3, NDRG1, NDRG4, NEGR1, NEXN, NF2, NHERF2, NHSL3, NIPAL3, NOS3, NPAS2, NR4A1, NRP2, ODC1, P3H2, PDE4B, PDGFC, PECAM1, PHTF2, PIK3C2B, PIM3, PLAT, PLCD3, PLPP3, PLVAP, PODXL, PPP1R16B, PSAT1, PTGIS, PTGS2, PTHLH, PTPRE, PTX3, PUM3, PVR, PYROXD1, RAB3D, RAPGEF5, RESF1, RFLNA, RNASE1, RUNX1, SACS, SCARA3, SELP, SEMA3A, SEMA3D, SEMA3F, SEMA6C, SHANK3, SHC3, SHE, SIGIRR, SLC40A1, SLC6A6, SLC7A11, SLC7A2, SLIT2, SNAI1, SNAPC1, SOCS3, SOX13, SOX18, SOX7, SPDL1, SPHK1, SPNS2, SPOCD1, SPSB1, ST6GAL1, ST6GALNAC1, ST8SIA6, STC2, TAGLN, TCN2, TECPR1, TEK, TFPI, TGFB2, TGM2, THBD, TM4SF1, TMEM237, TNFRSF12A, TNFSF10, TNFSF4, TNS2, TPM1, TPST2, TUBB2A, TUBB3, TXNRD1, UAP1, UBA7, UHRF1, WSB1, ZFP36, ZFP36L2, ZNF175, ZNF521, ZNF704
